Paper: PMC2866290
Gene lists read by software from the paper's tables and supplementary files (Rummagene). Names were converted to human gene symbols, whatever the organism studied; row order is not kept.

Column: v1.xml-Table_1-Symbol
Genes (21): TGFB2, SPARC, SERPINE1, PDCD5, LAMA5, WARS1, BNIP3, PDE4B, BMPR1A, NOTCH1, PAWR, SEMA3F, STAB1, HHEX, ADAMTS1, PLAT, PTX3, PGK1, RGS5, TIE1, ANGPT2
